Paper: PMC8603206 (part 1 of 2)
Source: Rummagene, which extracts columns of genes from supplementary tables. Genes are given as human symbols even where the study used another organism, and not in the table's order.

Column: mmc4.xlsx-S1-Unnamed_3
Caption: Table S3
Genes (1830): AACS, AAMP, AARS1, AASDHPPT, ABCC11, ABCE1, ABCF1, ABCF2, ABHD10, ABHD14B, ACAA2, ACAD9, ACADM, ACADVL, ACAT1, ACAT2, ACBD3, ACIN1, ACLY, ACO1, ACO2, ACOT7, ACP1, ACSL3, ACTB, ACTG1, ACTL6A, ACTN1, ACTN4, ACTR1A, ACTR2, ACTR3, ADAR, ADD1, ADD3, ADH5, ADISSP, ADK, ADPRS, ADRM1, ADSL, ADSS2, AFG2B, AFG3L2, AGK, AGPS, AGTRAP, AHCTF1, AHCY, AHNAK, AHSA1, AIFM1, AIMP1, AIMP2, AIP, AK1, AK2, AKAP12, AKR1A1, AKR1B1, AKR7A2, ALDH16A1, ALDH18A1, ALDH1A3, ALDH1B1, ALDH3A2, ALDH7A1, ALDH9A1, ALDOA, ALDOC, ALG3, ALYREF, ANAPC7, ANP32A, ANP32B, ANP32E, ANPEP, ANXA1, ANXA11, ANXA4, ANXA5, ANXA6, ANXA7, AP1B1, AP1G1, AP1M1, AP2A1, AP2B1, AP3B1, APEH, APEX1, API5, APMAP, APOB, APOC3, APPL1, APRT, ARCN1, ARF4, ARF5, ARF6, ARFGAP1, ARFIP1, ARGLU1, ARHGAP1, ARHGDIA, ARHGEF1, ARHGEF2, ARHGEF7, ARL1, ARL3, ARL6IP5, ARMC6, ARPC1B, ARPC2, ARPC3, ARPC5, ARPC5L, ASNS, ATAD3A, ATE1, ATG3, ATIC, ATL3, ATP13A1, ATP1A1, ATP1B1, ATP1B3, ATP2A2, ATP5F1A, ATP5F1B, ATP5F1C, ATP5F1D, ATP5MG, ATP5MK, ATP5PB, ATP5PD, ATP5PO, ATP6V1A, ATP6V1B2, ATP6V1C1, ATXN10, ATXN2, ATXN2L, AUP1, B2M, BABAM1, BABAM2, BAG2, BAG3, BANF1, BAX, BCAP31, BCAR3, BCAS2, BCAT1, BCCIP, BCLAF1, BKGD, BLMH, BLVRB, BOLA2, BPNT1, BRIX1, BSG, BTAF1, BTF3, BUB3, BUD23, BYSL, BZW1, BZW2, C10orf71, C11orf68, C1QBP, C1orf35, C6, CAB39, CACYBP, CAD, CALB2, CALR, CALU, CAMK2D, CAND1, CANX, CAP1, CAPG, CAPN1, CAPN2, CAPNS1, CAPRIN1, CAPZA1, CAPZA2, CAPZB, CARM1, CARS1, CAST, CAT, CAV1, CAVIN1, CAVIN3, CBFB, CBR1, CBR3, CBX3, CCAR2, CCDC124, CCDC47, CCDC9B, CCN1, CCNH, CCT2, CCT3, CCT4, CCT5, CCT6A, CCT7, CCT8, CD109, CD151, CD44, CD47, CD59, CD63, CD74, CD81, CD9, CDC16, CDC27, CDC37, CDC42, CDC5L, CDH13, CDH2, CDK5, CDK6, CDK7, CDKN2AIP, CDV3, CDY1, CEBPZ, CELF1, CEMIP2, CEP170, CEPT1, CERS2, CFAP20, CFL1, CFL2, CHCHD3, CHD4, CHIC2, CHMP4A, CHMP4B, CHMP6, CHORDC1, CHP1, CHTOP, CIAPIN1, CKAP4, CKAP5, CLIC1, CLIC4, CLINT1, CLNS1A, CLPB, CLPTM1, CLPX, CLTC, CLUH, CMAS, CMPK1, CNBP, CNDP2, CNIH4, CNN3, CNOT1, CNOT12, CNOT9, CNP, CNPY2, COASY, COIL, COLGALT1, COMT, COPA, COPB1, COPB2, COPE, COPG1, COPG2, COPS2, COPS3, COPS4, COPS5, COPS6, COPS7A, COPZ1, CORO1B, CORO1C, COTL1, COX4I1, COXFA4, CPD, CPNE3, CPOX, CPPED1, CPSF6, CPSF7, CRK, CRKL, CRNKL1, CS, CSDE1, CSE1L, CSK, CSNK1A1, CSNK2A2, CSPG4, CSRP1, CSTA, CSTB, CSTF1, CSTF3, CTAG1A, CTBP1, CTNNA1, CTNNA2, CTNNB1, CTNND1, CTPS1, CTSA, CTSC, CTSD, CTTN, CUL1, CUL3, CUL4B, CYB5B, CYB5R3, CYC1, CYCS, CYRIB, DAD1, DAP3, DARS1, DARS2, DBI, DBN1, DBNL, DBT, DCD, DCPS, DCTN2, DCUN1D5, DDAH1, DDB1, DDI2, DDOST, DDX1, DDX17, DDX18, DDX20, DDX21, DDX23, DDX27, DDX39A, DDX39B, DDX41, DDX42, DDX46, DDX47, DDX5, DDX56, DDX6, DECR1, DEK, DENR, DERA, DERL1, DHCR7, DHFR, DHPS, DHX15, DHX30, DHX36, DHX9, DIAPH1, DIDO1, DIMT1, DIS3, DKC1, DLAT, DLD, DLST, DNAAF5, DNAH8, DNAJA1, DNAJA2, DNAJA3, DNAJB1, DNAJB11, DNAJC19, DNAJC3, DNAJC7, DNAJC8, DNAJC9, DNM1L, DNM2, DNMBP, DNMT1, DNPEP, DPF2, DPM1, DPM3, DPP3, DPP9, DPYSL2, DPYSL3, DRAP1, DRG1, DRG2, DSP, DSTN, DTYMK, DUSP12, DUT, DYNC1H1, DYNC1I2, DYNC1LI1, EARS2, EBP, ECH1, ECHS1, EDC4, EEA1, EEF1A2, EEF1B2, EEF1D, EEF1G, EEF2, EFHD2, EFTUD2, EGFR, EHD1, EHD2, EHD4, EIF2A, EIF2AK2, EIF2B1, EIF2B5, EIF2S1, EIF2S2, EIF3A, EIF3B, EIF3D, EIF3E, EIF3F, EIF3G, EIF3I, EIF3J, EIF3K, EIF3L, EIF3M, EIF4A1, EIF4A3, EIF4B, EIF4E, EIF4G1, EIF4G2, EIF4H, EIF5, EIF5B, EIF6, ELAC2, ELAVL1, ELOB, ELOC, ELOVL1, ELOVL5, ELP1, ELP2, EMC1, EMC2, EMC3, EMD, EMG1, ENAH, ENO1, ENO2, EPB41L2, EPHA2, EPHX1, EPRS1, ERAP1, ERH, ERO1A, ERP29, ERP44, ESD, ESYT1, ESYT2, ETF1, ETFA, ETFB, ETHE1, EWSR1, EXOC4, EXOSC2, EXOSC3, EXOSC4, EXOSC6, EXOSC7, EXOSC9, EZR, FABP5, FAF1, FAF2, FAH, FAM120A, FAM162A, FAM3C, FARSA, FARSB, FASN, FASTKD2, FAU, FBL, FBLL1, FBXO22, FDPS, FEN1, FERMT1, FGG, FH, FHOD1, FIP1L1, FIS1, FKBP10, FKBP3, FKBP4, FKBP8, FLII, FLNA, FLNB, FN1, FOSL1, FRG1, FSCN1, FTH1, FTSJ3, FUBP1, FUBP3, FUS, FXR1, FXR2, G3BP1, G3BP2, G6PD, GALE, GANAB, GAPDH, GAPVD1, GAR1, GART, GATD3, GBE1, GBF1, GCLM, GCN1, GDA, GDI1, GDI2, GEMIN5, GET3, GFM1, GFPT1, GFPT2, GFUS, GGH, GIGYF2, GIPC1, GLB1, GLG1, GLMN, GLO1, GLOD4, GLRX3, GLS, GLYR1, GMPS, GNA11, GNA13, GNAI2, GNAI3, GNAS, GNE, GNL1, GNL3, GNL3L, GOT1, GOT2, GPD2, GPI, GPRC5A, GPS1, GRB2, GRHPR, GRPEL1, GRWD1, GSDMD, GSK3A, GSN, GSR, GSS, GSTK1, GSTO1, GSTP1, GTF2F1, GTF2F2, GTF2I, GTF3C3, GTF3C5, GTPBP4, GYG1, GYS1, H1-0, H1-10, H1-2, H1-4, H1-5, H3-7, H4C1, HACD3, HACL2, HADH, HADHA, HADHB, HARS1, HAT1, HAUS6, HAUS8, HCCS, HCFC1, HDAC2, HDGF, HDGFL2, HDLBP, HGS, HIBCH, HINT1, HK1, HK2, HLA-B, HM13, HMGA1, HMGA2, HMGB2, HMGB3, HMOX2, HNRNPA0, HNRNPA2B1, HNRNPA3, HNRNPAB, HNRNPD, HNRNPDL, HNRNPF, HNRNPH1, HNRNPH3, HNRNPK, HNRNPL, HNRNPM, HNRNPR, HNRNPU, HNRNPUL1, HP1BP3, HPCAL1, HPRT1, HSD17B10, HSD17B11, HSD17B12, HSD17B4, HSDL2, HSP90AA1, HSP90AB1, HSP90B1, HSPA14, HSPA1A, HSPA4, HSPA5, HSPA8, HSPA9, HSPB1, HSPBP1, HSPD1, HSPH1, HUWE1, HYOU1, IARS1, IARS2, IDE, IDH1, IDH3A, IDH3B, IFI16, IFI35, IFIT5, IFT25, IGF2BP1, IGF2BP2, IGF2BP3, IGSF21, IK, IL13RA2, IL1RAPL1, ILF2, ILF3, IMMT, IMPA1, IMPDH1, IMPDH2, INF2, INPP5F, INTS7, IPO4, IPO5, IPO7, IPO9, IQGAP1, IQGAP3, IRF2BP2, ITGA2, ITGA3, ITGA6, ITGAV, ITGB1, ITGB4, ITPA, IVD, JUNB, KARS1, KATNAL2, KDM1A, KDSR, KHDRBS1, KHSRP, KIF22, KIF23, KIF5B, KPNA3, KPNA4, KPNB1, KRAS, KRT18, KRTCAP2, KTN1, KYNU, L3HYPDH, LACTB2, LAMB1, LAMB2, LAMC1, LAMP1, LAMTOR1, LAP3, LARP1, LARP4, LARP4B, LARS1, LAS1L, LASP1, LBR, LCN1, LDHA, LDHB, LDLR, LEMD3, LEO1, LEPR, LETM1, LGALS1, LGALS3, LGALS3BP, LIG3, LLPH, LMAN1, LMAN2, LMNA, LMNB1, LMNB2, LONP1, LPCAT4, LPXN, LRATD2, LRPPRC, LRRC47, LRRC59, LRRFIP1, LRRK1, LSM12, LSM14A, LSM2, LSM3, LSM8, LTA4H, LUC7L, LUC7L2, LUC7L3, LYAR, LYPLA1, LYPLA2, LYPLAL1, LYZ, M6PR, MACROH2A1, MAGEA10, MAGEA4, MAGEC2, MAGOH, MAGOHB, MAP1B, MAP1S, MAP2K1, MAP2K2, MAP4, MAP7D1, MAPK1, MAPK1IP1L, MAPRE1, MARCKS, MAT2A, MAT2B, MATR3, MBOAT7, MCAM, MCM2, MCM3, MCM4, MCM5, MCM6, MCM7, MCMBP, MCTS1, MDH1, MDH2, ME2, METAP1, METAP2, METTL13, MGST1, MIF, MLEC, MMP14, MOCOS, MOCS2, MOGS, MPG, MRE11, MRI1, MRPL1, MRPL12, MRPL14, MRPL15, MRPL22, MRPL37, MRPL39, MRPL4, MRPL46, MRPS14, MRPS27, MSH2, MSH6, MSN, MT-ATP6, MT-CO2, MT-CO3, MTA1, MTA2, MTAP, MTCH2, MTDH, MTHFD1, MTHFD1L, MTHFD2, MTPN, MTREX, MVB12A, MVP, MYADM, MYBBP1A, MYDGF, MYG1, MYH10, MYH14, MYH9, MYO1B, MYO1C, MYO1E, MYO6, MYOF, NAA15, NAA25, NAA50, NACA, NADK2, NAE1, NAMPT, NANS, NAP1L1, NAP1L4, NAPA, NARS1, NASP, NAT10, NAXE, NCAPD2, NCAPG, NCAPH, NCBP1, NCDN, NCEH1, NCKAP1, NCLN, NDRG1, NDRG3, NDUFA13, NDUFS1, NDUFS2, NDUFS3, NDUFV2, NEDD4L, NELFB, NEMF, NES, NF1, NFATC2IP, NFKB2, NFYA, NHERF1, NHLRC2, NIBAN1, NIBAN2, NIFK, NIT2, NKAPD1, NME1, NMT1, NOB1, NOC2L, NOL11, NOL6, NOL9, NOLC1, NONO, NOP16, NOP2, NOP53, NOP56, NOP58, NOSIP, NPLOC4, NPM1, NPM3, NQO1, NRBP1, NRDC, NSA2, NSDHL, NSF, NSFL1C, NSUN2, NT5DC3, NTMT1, NUBP1, NUBP2, NUCKS1, NUCLEOLIN, NUDC, NUDCD1, NUDCD3, NUDT21, NUDT5, NUFIP2, NUMA1, NUP133, NUP155, NUP160, NUP205, NUP214, NUP37, NUP43, NUP50, NUP54, NUP62, NUP93, NUTF2, NXF1, OAT, OGA, OGDH, OGFR, OGT, OLA1, OSBPL3, OSTC, OTUB1, OXSR1, P3H1, P4HA1, P4HB, PA2G4, PABPC1, PABPC4, PABPN1, PAF1, PAFAH1B1, PAFAH1B2, PAFAH1B3, PAICS, PAIP1, PAK2, PARK7, PARN, PARP1, PARVA, PATJ, PAWR, PBK, PCBP1, PCBP2, PCCA, PCID2, PCMT1, PCNA, PCYOX1, PDAP1, PDCD10, PDCD11, PDCD6IP, PDE12, PDE1C, PDHA1, PDHB, PDIA3, PDIA4, PDIA6, PDLIM1, PDLIM5, PDLIM7, PDP1, PDPR, PDS5A, PDXK, PEA15, PEBP1, PELP1, PEPD, PES1, PFAS, PFDN2, PFDN4, PFDN5, PFKM, PFKP, PFN1, PFN2, PGAM1, PGAM5, PGD, PGK1, PGLS, PGM1, PGM2, PGM3, PGP, PGRMC1, PGRMC2, PHAX, PHB1, PHB2, PHF11, PHGDH, PICALM, PIP, PITPNA, PITPNB, PITRM1, PKM, PLAA, PLAT, PLAUR, PLEC, PLIN2, PLIN3, PLOD1, PLOD2, PLOD3, PLP2, PML, PMPCA, PMPCB, PNN, PNP, PNPT1, PODXL, POFUT1, POLA1, POLD1, POLD2, POLD3, POLDIP2, POLE3, POLR1C, POLR2B, POLR2C, POLR2E, POLR2H, POLR3C, PON1, PON2, POP1, POTEF, PPA1, PPA2, PPFIBP1, PPIA, PPIB, PPID, PPIE, PPIH, PPM1F, PPM1G, PPME1, PPP1CA, PPP1CB, PPP1CC, PPP1R7, PPP2R1A, PPP2R2A, PPP5C, PPT1, PRDX1, PRDX2, PRDX3, PRDX4, PRDX5, PRDX6, PREP, PRKAR1A, PRKAR2A, PRKCSH, PRKDC, PRMT1, PRMT5, PROCR, PRP4K, PRPF19, PRPF31, PRPF4, PRPF40A, PRPF6, PRPF8, PRPSAP2, PRRC2C, PRSS3, PSAT1, PSIP1, PSMA1, PSMA2, PSMA3, PSMA4, PSMA5, PSMA6, PSMA7, PSMB1, PSMB2, PSMB3, PSMB4, PSMB5, PSMB6, PSMB7, PSMC1, PSMC2, PSMC3, PSMC4, PSMC5, PSMC6, PSMD1, PSMD11, PSMD12, PSMD13, PSMD14, PSMD2, PSMD3, PSMD4, PSMD5, PSMD6, PSMD7, PSMD8, PSMD9, PSME1, PSME2, PSME3, PSME3IP1, PSMF1, PSMG1, PSMG3, PSPC1, PTBP1, PTDSS1, PTGES2, PTGES3, PTGFRN, PTMA, PTMS, PTPA, PTPN1, PTPN12, PTPN23, PUF60, PUM3, PURA, PURB, PUS1, PUS7, PWP1, PWP2, PXN, PYGB, PYGL, QDPR, QKI, QRICH1, QSOX1, QTRT1, RAB10, RAB13, RAB14, RAB18, RAB1A, RAB1B, RAB21, RAB2A, RAB35, RAB3GAP2, RAB5A, RAB5C, RAB6A, RAB7A, RAB8A, RACGAP1, RACK1, RAD23A, RAD23B, RAD50, RAE1, RALY, RAN, RANBP1, RANBP2, RANGAP1, RARS1, RAVER1, RBBP4, RBBP6, RBBP7, RBM12, RBM14, RBM25, RBM28, RBM3, RBM39, RBM8A, RCC1, RCC2, RCN1, RCN2, RDH11, RDX, RECQL, RELA, RER1, RFC1, RFC2, RFC3, RFC4, RFC5, RHEB, RHOG, RNASEH2A, RNGTT, RNH1, RNMT, RNPEP, RO60, ROCK2, RP2, RP9, RPA1, RPA2, RPL10, RPL10A, RPL11, RPL12, RPL13, RPL14, RPL15, RPL17, RPL18, RPL18A, RPL19, RPL21, RPL22, RPL22L1, RPL23, RPL23A, RPL24, RPL27, RPL27A, RPL28, RPL29, RPL3, RPL30, RPL31, RPL32, RPL34, RPL35, RPL35A, RPL36, RPL36AL, RPL37, RPL37A, RPL38, RPL4, RPL5, RPL6, RPL7, RPL7A, RPL8, RPL9, RPLP1, RPLP2, RPN1, RPN2, RPRD1B, RPS11, RPS12, RPS13, RPS14, RPS15, RPS15A, RPS16, RPS17, RPS18, RPS19, RPS2, RPS20, RPS21, RPS23, RPS24, RPS25, RPS27, RPS27A, RPS27L, RPS28, RPS29, RPS3, RPS3A, RPS4X, RPS5, RPS6, RPS6KA3, RPS7, RPS8, RPS9, RPSA, RRBP1, RRM1, RRM2, RRM2B, RRP12, RRP7A, RRP9, RSL1D1, RTCB, RTN4, RTRAF, RTTN, RUNX1, RUNX3, RUVBL1, RUVBL2, S100A10, S100A11, S100A16, S100A6, S100A8, S100A9, SACM1L, SAE1, SAMM50, SAP18, SAR1A, SARNP, SART1, SART3, SBDS, SCAMP3, SCARB1, SCCPDH, SCFD1, SCN4A, SCO1, SCRN1, SDC4, SDCBP, SDHA, SEC11A, SEC13, SEC22B, SEC23A, SEC23B, SEC23IP, SEC24C, SEC31A, SEC61B, SEC63, SEH1L, SEPHS1, SERBP1, SERPINA1, SERPINB1, SERPINB6, SERPINB8, SERPINE2, SERPINH1, SF1, SF3A1, SF3A3, SF3B1, SF3B2, SF3B3, SF3B4, SF3B6, SFN, SFPQ, SFXN1, SFXN3, SGTA, SH3BGRL3, SH3KBP1, SHMT2, SIN3A, SKIC8, SKP1, SLC16A1, SLC1A5, SLC25A11, SLC25A13, SLC25A21, SLC25A24, SLC25A3, SLC25A4, SLC25A5, SLC25A6, SLC26A2, SLC2A1, SLC30A1, SLC30A7, SLC35B2, SLC35F6, SLC38A1, SLC38A2, SLC39A7, SLC3A2, SLC7A1, SLC7A5, SLCO6A1, SLIRP, SLK, SMARCA4, SMARCA5, SMARCB1, SMARCC1, SMARCC2, SMARCD2, SMARCE1, SMC1A, SMC2, SMC3, SMC4, SMS, SMU1, SND1, SNRNP200, SNRNP40, SNRNP70, SNRPA, SNRPA1, SNRPB2, SNRPD1, SNRPD2, SNRPD3, SNRPE, SNRPF, SNU13, SNW1, SNX1, SNX2, SNX3, SNX5, SNX8, SOAT1, SOD1, SON, SORD, SOS1, SP140L, SPAG9, SPCS2, SPCS3, SPG21, SPR, SPTAN1, SPTBN1, SQSTM1, SRI, SRM, SRP14, SRP54, SRP68, SRP72, SRP9, SRPRA, SRPRB, SRRM1, SRRM2, SRRT, SRSF1, SRSF11, SRSF2, SRSF3, SRSF5, SRSF6, SRSF7, SRSF9, SSB, SSBP1, SSR1, SSR3, SSR4, SSRP1, STAT1, STAU1, STIP1, STMN1, STMN2, STOM, STOML2, STON2, STRAP, STT3A, STT3B, STUB1, STXBP3, SUB1, SUCLG1, SUCLG2, SUGT1, SUMF2, SUPT16H, SUPT5H, SURF4, SV2A, SYAP1, SYMPK, SYNCRIP, SYNE1, SYPL1, TACC1, TACO1, TAGLN2, TALDO1, TARDBP, TARS1, TATDN1, TBC1D13, TBC1D15, TBCA, TBCB, TBCD, TBCE, TBL2, TBL3, TCEA1, TCERG1, TCOF1, TCP1, TECR, TES, TEX10, TFAM, TFAP2D, TFB1M, TFB2M, TFCP2, TFG, TFRC, TGM2, TGOLN2, THBS1, THEM4, THG1L, THOC2, THOC3, THOC6, THOP1, THRAP3, THUMPD1, THUMPD3, TIGAR, TIMM44, TIMM50, TIMP3, TIPRL, TJP1, TKFC, TKT, TLN1, TM4SF1, TM9SF2, TM9SF3, TMED10, TMED2, TMED4, TMED7, TMED9, TMEM109, TMEM33, TMEM43, TMEM70, TMOD3, TMPO, TMSB10, TMX1, TMX3, TNC, TNPO1, TNPO3, TOMM20, TOMM22, TOMM34, TOMM40, TOMM70, TOP1, TOP2A, TOR1AIP1, TOR1AIP2, TPD52, TPD52L2, TPI1, TPM1, TPM4, TPP2, TPR, TPT1, TRA2A, TRA2B, TRAM1, TRAP1, TRIM21, TRIM25, TRIM28, TRIM32, TRIM4, TRIP13, TRMT10C, TRMT112, TRMT6, TRMT61A, TSFM, TSLIG3A, TSLIG3B, TSN, TSNAX, TSPO, TSR1, TTC1, TTC27, TTLL12, TTLL5, TTN, TUBA1C, TUBAL3, TUBB, TUBB3, TUBB4A, TUBB4B, TUBB6, TUBB8, TUBGCP2, TUBGCP3, TUFM, TWF1, TWF2, TXLNA, TXN, TXNDC17, TXNDC5, TXNL1, TYMS, U2AF1, U2AF2, U2SURP, UAP1, UBA1, UBA2, UBA3, UBA5, UBA6, UBAP2, UBAP2L, UBE2C, UBE2G1, UBE2K, UBE2L3, UBE2M, UBE3A, UBE3C, UBE4B, UBQLN1, UBR4, UBR5, UBTF, UBXN1, UBXN7, UCHL3, UCHL5, UCK2, UFD1, UFM1, UGDH, UGGT1, UHRF1, UMPS, UNC45A, UPF1, UQCRC1, UQCRC2, URM1, UROD, USO1, USP10, USP14, USP15, USP39, USP5, USP7, UTP14A, UTP25, UTP4, VAPA, VARS1, VASP, VAT1, VBP1, VCL, VCP, VDAC1, VDAC2, VDAC3, VIM, VKORC1, VPS26A, VPS29, VPS35, VPS37B, VPS4B, VRK1, VTA1, WARS1, WBP11, WBP2, WDR1, WDR12, WDR3, WDR5, WDR77, WDR82, WTAP, XPNPEP1, XPO1, XPO5, XPO6, XPO7, XPOT, XRCC5, XRCC6, XRN2, YARS1, YBX1, YBX3, YIF1B, YKT6, YTHDF2, YWHAB, YWHAE, YWHAG, YWHAH, YWHAQ, YWHAZ, ZC3H11A, ZC3H14, ZC3H15, ZC3H4, ZC3HAV1, ZCCHC17, ZFR, ZG16B, ZMPSTE24, ZNF207, ZNF326, ZNF598, ZNF622, ZNF638, ZNRD2, ZPR1, ZW10, ZYX

Column: mmc4.xlsx-S1-Unnamed_36
Caption: Table S3
Genes (21): BAX, CBFB, CDK1, CDK6, CTBP1, CTBP2, DNMT1, HDAC1, HDAC2, LGALS3, PML, PRMT1, RBM14, RUNX1, SIN3A, SMARCA4, SMARCB1, SMARCC1, STUB1, TLE1, UBC

Column: mmc4.xlsx-S2-Unnamed_7
Caption: Table S3
Genes (1971): A2M, AACS, AAMP, AARS1, AASDHPPT, ABCC11, ABCE1, ABCF1, ABCF2, ABHD10, ABHD14B, ACAA2, ACAD9, ACADM, ACADVL, ACAT1, ACAT2, ACBD3, ACIN1, ACLY, ACO1, ACO2, ACOT7, ACP1, ACSL3, ACTB, ACTG1, ACTL6A, ACTN1, ACTN2, ACTN4, ACTR1A, ACTR2, ACTR3, ACY1, ADAR, ADD1, ADD3, ADH5, ADISSP, ADK, ADPRS, ADRM1, ADSL, ADSS2, AFG2B, AFG3L2, AGK, AGPS, AGTRAP, AHCTF1, AHCY, AHNAK, AHSA1, AIFM1, AIMP1, AIMP2, AIP, AK1, AK2, AKAP12, AKR1A1, AKR1B1, AKR7A2, ALDH16A1, ALDH18A1, ALDH1A1, ALDH1A3, ALDH1B1, ALDH3A2, ALDH7A1, ALDH9A1, ALDOA, ALDOC, ALG3, ALYREF, ANAPC7, ANP32A, ANP32B, ANP32E, ANPEP, ANXA1, ANXA11, ANXA2, ANXA4, ANXA5, ANXA6, ANXA7, AP1B1, AP1G1, AP1M1, AP2A1, AP2B1, AP3B1, APEH, APEX1, API5, APMAP, APOB, APOC3, APPL1, APRT, ARCN1, ARF4, ARF5, ARF6, ARFGAP1, ARFIP1, ARGLU1, ARHGAP1, ARHGDIA, ARHGEF1, ARHGEF2, ARHGEF7, ARL1, ARL2, ARL3, ARL6IP5, ARMC1, ARMC6, ARPC1B, ARPC2, ARPC3, ARPC5, ARPC5L, ART4, ASNS, ATAD3A, ATE1, ATG3, ATIC, ATL3, ATP12A, ATP13A1, ATP1A1, ATP1B1, ATP1B3, ATP2A2, ATP2B1, ATP5F1A, ATP5F1B, ATP5F1C, ATP5F1D, ATP5MG, ATP5MK, ATP5PB, ATP5PD, ATP5PO, ATP6V0C, ATP6V1A, ATP6V1B2, ATP6V1C1, ATXN10, ATXN2, ATXN2L, AUP1, B2M, BABAM1, BABAM2, BAG2, BAG3, BANF1, BAX, BCAP31, BCAR3, BCAS2, BCAT1, BCCIP, BCLAF1, BKGD, BLMH, BLVRB, BOLA2, BPNT1, BRIX1, BSG, BTAF1, BTF3, BUB3, BUD23, BYSL, BZW1, BZW2, C10orf71, C11orf68, C1QBP, C1orf35, C6, CAB39, CACYBP, CAD, CALB2, CALR, CALU, CAMK2D, CAND1, CANX, CAP1, CAPG, CAPN1, CAPN12, CAPN2, CAPNS1, CAPRIN1, CAPZA1, CAPZA2, CAPZB, CARM1, CARS1, CASP3, CAST, CAT, CAV1, CAVIN1, CAVIN3, CBFB, CBR1, CBR3, CBX3, CCAR2, CCDC124, CCDC47, CCDC9B, CCN1, CCNH, CCT2, CCT3, CCT4, CCT5, CCT6A, CCT7, CCT8, CD109, CD151, CD44, CD47, CD59, CD63, CD74, CD81, CD9, CDC16, CDC27, CDC37, CDC42, CDC5L, CDH13, CDH2, CDK2, CDK5, CDK6, CDK7, CDKN2AIP, CDV3, CDY1, CEBPZ, CELF1, CEMIP2, CEP170, CEPT1, CERS2, CFAP20, CFL1, CFL2, CHCHD3, CHD4, CHIC2, CHMP4A, CHMP4B, CHMP6, CHORDC1, CHP1, CHTOP, CIAPIN1, CKAP4, CKAP5, CLIC1, CLIC4, CLINT1, CLNS1A, CLPB, CLPTM1, CLPX, CLTC, CLUH, CMAS, CMPK1, CNBP, CNDP2, CNIH4, CNN3, CNOT1, CNOT12, CNOT9, CNP, CNPY2, COASY, COIL, COL25A1, COLGALT1, COMT, COPA, COPB1, COPB2, COPE, COPG1, COPG2, COPS2, COPS3, COPS4, COPS5, COPS6, COPS7A, COPZ1, CORO1B, CORO1C, COTL1, COX4I1, COXFA4, CPD, CPNE3, CPOX, CPPED1, CPSF6, CPSF7, CRK, CRKL, CRNKL1, CS, CSDE1, CSE1L, CSK, CSNK1A1, CSNK2A1, CSNK2A2, CSPG4, CSRP1, CSTA, CSTB, CSTF1, CSTF3, CTAG1A, CTBP1, CTBP2, CTNNA1, CTNNA2, CTNNB1, CTNND1, CTPS1, CTSA, CTSC, CTSD, CTTN, CUL1, CUL3, CUL4B, CYB5B, CYB5R3, CYC1, CYCS, CYFIP1, CYRIB, DAD1, DAP3, DARS1, DARS2, DBI, DBN1, DBNL, DBT, DCD, DCPS, DCTN1, DCTN2, DCUN1D5, DDAH1, DDB1, DDI2, DDOST, DDT, DDX1, DDX17, DDX18, DDX20, DDX21, DDX23, DDX27, DDX39A, DDX39B, DDX3X, DDX41, DDX42, DDX46, DDX47, DDX5, DDX56, DDX6, DECR1, DEK, DENR, DERA, DERL1, DHCR7, DHFR, DHPS, DHX15, DHX30, DHX36, DHX9, DIAPH1, DIDO1, DIMT1, DIS3, DKC1, DLAT, DLD, DLST, DNAAF5, DNAH8, DNAJA1, DNAJA2, DNAJA3, DNAJB1, DNAJB11, DNAJC19, DNAJC3, DNAJC7, DNAJC8, DNAJC9, DNM1L, DNM2, DNMBP, DNMT1, DNPEP, DPF2, DPM1, DPM3, DPP3, DPP9, DPYSL2, DPYSL3, DRAP1, DRG1, DRG2, DSP, DSTN, DTYMK, DUSP12, DUT, DYNC1H1, DYNC1I2, DYNC1LI1, EARS2, EBP, ECH1, ECHS1, ECI1, EDC4, EEA1, EEF1A1, EEF1A2, EEF1B2, EEF1D, EEF1G, EEF2, EFHD2, EFTUD2, EGFR, EHD1, EHD2, EHD3, EHD4, EIF1, EIF1AX, EIF2A, EIF2AK2, EIF2B1, EIF2B5, EIF2S1, EIF2S2, EIF2S3, EIF3A, EIF3B, EIF3D, EIF3E, EIF3F, EIF3G, EIF3I, EIF3J, EIF3K, EIF3L, EIF3M, EIF4A1, EIF4A3, EIF4B, EIF4E, EIF4G1, EIF4G2, EIF4G3, EIF4H, EIF5, EIF5A, EIF5B, EIF6, ELAC2, ELAVL1, ELOB, ELOC, ELOVL1, ELOVL5, ELP1, ELP2, EMC1, EMC2, EMC3, EMD, EMG1, ENAH, ENO1, ENO2, ENO3, ENO4, EPB41L2, EPHA2, EPHX1, EPRS1, EPS8L1, ERAP1, ERH, ERLIN1, ERO1A, ERP29, ERP44, ESD, ESPN, ESYT1, ESYT2, ETF1, ETFA, ETFB, ETFDH, ETHE1, EWSR1, EXOC4, EXOSC2, EXOSC3, EXOSC4, EXOSC6, EXOSC7, EXOSC9, EZR, FABP5, FAF1, FAF2, FAH, FAM120A, FAM162A, FAM32A, FAM3C, FAM8A1, FARSA, FARSB, FASN, FASTKD2, FASTKD4, FAU, FBL, FBLL1, FBXO22, FDPS, FEN1, FERMT1, FGG, FH, FHOD1, FIP1L1, FIS1, FKBP10, FKBP3, FKBP4, FKBP8, FLII, FLNA, FLNB, FN1, FOSL1, FRG1, FSCN1, FTH1, FTSJ3, FUBP1, FUBP3, FUS, FXR1, FXR2, G3BP1, G3BP2, G6PD, GALE, GANAB, GAPDH, GAPVD1, GAR1, GART, GATD3, GBE1, GBF1, GCLM, GCN1, GDA, GDI1, GDI2, GEMIN5, GET3, GFM1, GFPT1, GFPT2, GFUS, GGH, GIGYF2, GIPC1, GLB1, GLG1, GLMN, GLO1, GLOD4, GLRX3, GLS, GLUD1, GLYR1, GMPS, GNA11, GNA13, GNAI2, GNAI3, GNAS, GNB1, GNB2, GNE, GNL1, GNL3, GNL3L, GNPDA1, GOT1, GOT2, GPD2, GPI, GPRC5A, GPS1, GRB2, GRHPR, GRPEL1, GRWD1, GSAP, GSDMD, GSK3A, GSN, GSPT1, GSR, GSS, GSTK1, GSTO1, GSTP1, GTF2F1, GTF2F2, GTF2I, GTF3C3, GTF3C5, GTPBP4, GYG1, GYS1, H1-0, H1-10, H1-2, H1-3, H1-4, H1-5, H3-7, H3C1, H4C1, HACD3, HACL2, HADH, HADHA, HADHB, HARS1, HAT1, HAUS6, HAUS8, HBA1, HBB, HCCS, HCFC1, HDAC1, HDAC2, HDGF, HDGFL2, HDLBP, HERC1, HGS, HIBCH, HINT1, HK1, HK2, HLA-A, HLA-B, HLA-DRA, HLA-DRB1, HM13, HMGA1, HMGA2, HMGB1, HMGB2, HMGB3, HMOX2, HNRNPA0, HNRNPA1, HNRNPA2B1, HNRNPA3, HNRNPAB, HNRNPC, HNRNPD, HNRNPDL, HNRNPF, HNRNPH1, HNRNPH3, HNRNPK, HNRNPL, HNRNPM, HNRNPR, HNRNPU, HNRNPUL1, HP, HP1BP3, HPCAL1, HPRT1, HSD17B10, HSD17B11, HSD17B12, HSD17B4, HSDL2, HSP90AA1, HSP90AB1, HSP90B1, HSPA14, HSPA1A, HSPA4, HSPA5, HSPA6, HSPA8, HSPA9, HSPB1, HSPBP1, HSPD1, HSPE1, HSPH1, HUWE1, HYOU1, IARS1, IARS2, IDE, IDH1, IDH3A, IDH3B, IDUA, IFI16, IFI35, IFIT5, IFT25, IGF2BP1, IGF2BP2, IGF2BP3, IGSF21, IK, IL13RA2, IL1RAPL1, ILF2, ILF3, ILKAP, IMMT, IMPA1, IMPDH1, IMPDH2, INF2, INPP5F, INTS7, INVS, IPO4, IPO5, IPO7, IPO9, IQGAP1, IQGAP2, IQGAP3, IRAG1, IRAK2, IRF2BP2, ITCH, ITGA2, ITGA3, ITGA6, ITGAV, ITGB1, ITGB4, ITPA, IVD, JHY, JUNB, KARS1, KATNAL2, KDM1A, KDSR, KHDRBS1, KHSRP, KIF22, KIF23, KIF5B, KLC1, KPNA1, KPNA2, KPNA3, KPNA4, KPNB1, KRAS, KRT18, KRTCAP2, KTN1, KYNU, L3HYPDH, LACTB2, LAMB1, LAMB2, LAMC1, LAMP1, LAMTOR1, LAP3, LARP1, LARP4, LARP4B, LARS1, LAS1L, LASP1, LBR, LCN1, LDHA, LDHB, LDLR, LEMD3, LEO1, LEPR, LETM1, LGALS1, LGALS3, LGALS3BP, LIG3, LLPH, LMAN1, LMAN2, LMNA, LMNB1, LMNB2, LONP1, LPCAT4, LPXN, LRATD2, LRPPRC, LRRC47, LRRC59, LRRFIP1, LRRK1, LSM12, LSM14A, LSM2, LSM3, LSM8, LTA4H, LTV1, LUC7L, LUC7L2, LUC7L3, LYAR, LYPLA1, LYPLA2, LYPLAL1, LYZ, M6PR, MACROH2A1, MAGEA10, MAGEA4, MAGEC2, MAGOH, MAGOHB, MAN2A1, MAP1B, MAP1S, MAP2K1, MAP2K2, MAP4, MAP7D1, MAPK1, MAPK1IP1L, MAPRE1, MARCKS, MAT2A, MAT2B, MATR3, MBOAT7, MCAM, MCM2, MCM3, MCM4, MCM5, MCM6, MCM7, MCMBP, MCTS1, MDH1, MDH2, ME2, METAP1, METAP2, METTL13, MGST1, MIF, MLEC, MMP14, MOCOS, MOCS2, MOGS, MPG, MRE11, MRI1, MRPL1, MRPL12, MRPL14, MRPL15, MRPL22, MRPL37, MRPL39, MRPL4, MRPL46, MRPS14, MRPS27, MRTO4, MSH2, MSH6, MSN, MT-ATP6, MT-CO2, MT-CO3, MTA1, MTA2, MTAP, MTCH2, MTDH, MTHFD1, MTHFD1L, MTHFD2, MTPN, MTREX, MVB12A, MVP, MYADM, MYBBP1A, MYDGF, MYG1, MYH10, MYH14, MYH9, MYO1B, MYO1C, MYO1E, MYO6, MYOF, NAA10, NAA15, NAA25, NAA50, NACA, NADK2, NAE1, NALCN, NAMPT, NANS, NAP1L1, NAP1L4, NAPA, NARS1, NASP, NAT10, NAXE, NCAPD2, NCAPG, NCAPH, NCBP1, NCDN, NCEH1, NCKAP1, NCLN, NDRG1, NDRG3, NDUFA13, NDUFS1, NDUFS2, NDUFS3, NDUFV2, NEDD4L, NELFB, NEMF, NES, NF1, NFATC2IP, NFKB2, NFYA, NHERF1, NHLRC2, NIBAN1, NIBAN2, NIFK, NIPSNAP1, NIT2, NKAP, NKAPD1, NME1, NMT1, NOB1, NOC2L, NOL11, NOL6, NOL9, NOLC1, NOMO1, NONO, NOP16, NOP2, NOP53, NOP56, NOP58, NOSIP, NPEPPS, NPLOC4, NPM1, NPM3, NQO1, NRBP1, NRDC, NSA2, NSDHL, NSF, NSFL1C, NSUN2, NT5DC3, NTMT1, NUBP1, NUBP2, NUCKS1, NUCLEOLIN, NUDC, NUDCD1, NUDCD3, NUDT21, NUDT5, NUFIP2, NUMA1, NUP133, NUP155, NUP160, NUP205, NUP214, NUP37, NUP43, NUP50, NUP54, NUP62, NUP93, NUTF2, NXF1, OAT, OGA, OGDH, OGFR, OGT, OLA1, OSBPL3, OSTC, OTUB1, OXCT1, OXSR1, P3H1, P4HA1, P4HB, PA2G4, PABPC1, PABPC4, PABPN1, PAF1, PAFAH1B1, PAFAH1B2, PAFAH1B3, PAICS, PAIP1, PAK2, PAPSS1, PARK7, PARN, PARP1, PARVA, PATJ, PAWR, PBK, PCBP1, PCBP2, PCCA, PCCB, PCID2, PCMT1, PCNA, PCYOX1, PDAP1, PDCD10, PDCD11, PDCD6, PDCD6IP, PDE12, PDE1C, PDHA1, PDHB, PDIA3, PDIA4, PDIA6, PDLIM1, PDLIM5, PDLIM7, PDP1, PDPR, PDS5A, PDXK, PEA15, PEBP1, PELP1, PEPD, PES1, PFAS, PFDN2, PFDN4, PFDN5, PFKM, PFKP, PFN1, PFN2, PGAM1, PGAM5, PGD, PGK1, PGLS, PGM1, PGM2, PGM3, PGP, PGRMC1, PGRMC2, PHAX, PHB1, PHB2, PHC2, PHF11, PHGDH, PICALM, PIN1, PIP, PITPNA, PITPNB, PITRM1, PKM, PLAA, PLAT, PLAUR, PLEC, PLIN2, PLIN3, PLOD1, PLOD2, PLOD3, PLP2, PLS3, PML, PMPCA, PMPCB, PNN, PNP, PNPT1, PODXL, POFUT1, POLA1, POLD1, POLD2, POLD3, POLDIP2, POLDIP3, POLE3, POLR1C, POLR2B, POLR2C, POLR2E, POLR2H, POLR3C, PON1, PON2, POP1, POTEF, PPA1, PPA2, PPFIA1, PPFIBP1, PPIA, PPIB, PPID, PPIE, PPIH, PPM1F, PPM1G, PPME1, PPP1CA, PPP1CB, PPP1CC, PPP1R7, PPP2CA, PPP2R1A, PPP2R2A, PPP2R5D, PPP3CA, PPP4C, PPP5C, PPT1, PRDX1, PRDX2, PRDX3, PRDX4, PRDX5, PRDX6, PREP, PRKAG1, PRKAR1A, PRKAR2A, PRKCSH, PRKDC, PRMT1, PRMT5, PROCR, PRP4K, PRPF19, PRPF31, PRPF4, PRPF40A, PRPF6, PRPF8, PRPS2, PRPSAP2, PRRC2C, PRSS3, PSAT1, PSIP1, PSMA1, PSMA2, PSMA3, PSMA4, PSMA5, PSMA6, PSMA7, PSMB1, PSMB2, PSMB3, PSMB4, PSMB5, PSMB6, PSMB7, PSMC1, PSMC2, PSMC3, PSMC4, PSMC5, PSMC6, PSMD1, PSMD11, PSMD12, PSMD13, PSMD14, PSMD2, PSMD3, PSMD4, PSMD5, PSMD6, PSMD7, PSMD8, PSMD9, PSME1, PSME2, PSME3, PSME3IP1, PSMF1, PSMG1, PSMG3, PSPC1, PTBP1, PTDSS1, PTGES2, PTGES3, PTGFRN, PTMA, PTMS, PTPA, PTPN1, PTPN12, PTPN23, PUF60, PUM1, PUM3, PURA, PURB, PUS1, PUS7, PWP1, PWP2, PXN, PYCR2, PYGB, PYGL, QDPR, QKI, QRICH1, QSOX1, QTRT1, RAB10, RAB11B, RAB13, RAB14, RAB18, RAB1A, RAB1B, RAB21, RAB2A, RAB35, RAB3GAP2, RAB5A, RAB5C, RAB6A, RAB7A, RAB8A, RAC1, RACGAP1, RACK1, RAD23A, RAD23B, RAD50, RAE1, RALA, RALY, RAN, RANBP1, RANBP2, RANGAP1, RAP2C, RARS1, RAVER1, RBBP4, RBBP6, RBBP7, RBM12, RBM14, RBM25, RBM28, RBM3, RBM39, RBM8A, RBMX, RCC1, RCC2, RCN1, RCN2, RDH11, RDX, RECQL, RELA, RER1, RFC1, RFC2, RFC3, RFC4, RFC5, RHEB, RHOA, RHOG, RIC8A, RNASEH2A, RNGTT, RNH1, RNMT, RNPEP, RO60, ROCK2, RP2, RP9, RPA1, RPA2, RPL10, RPL10A, RPL11, RPL12, RPL13, RPL13A, RPL14, RPL15, RPL17, RPL18, RPL18A, RPL19, RPL21, RPL22, RPL22L1, RPL23, RPL23A, RPL24, RPL26, RPL26L1, RPL27, RPL27A, RPL28, RPL29, RPL3, RPL30, RPL31, RPL32, RPL34, RPL35, RPL35A, RPL36, RPL36AL, RPL37, RPL37A, RPL38, RPL4, RPL5, RPL6, RPL7, RPL7A, RPL8, RPL9, RPLP0, RPLP1, RPLP2, RPN1, RPN2, RPRD1B, RPS10, RPS11, RPS12, RPS13, RPS14, RPS15, RPS15A, RPS16, RPS17, RPS18, RPS19, RPS2, RPS20, RPS21, RPS23, RPS24, RPS25, RPS26, RPS27, RPS27A, RPS27L, RPS28, RPS29, RPS3, RPS3A, RPS4X, RPS5, RPS6, RPS6KA1, RPS6KA3, RPS7, RPS8, RPS9, RPSA, RRBP1, RRM1, RRM2, RRM2B, RRP12, RRP7A, RRP9, RSL1D1, RTCB, RTN4, RTRAF, RTTN, RUNX1, RUNX3, RUVBL1, RUVBL2, S100A10, S100A11, S100A16, S100A6, S100A8, S100A9, SACM1L, SAE1, SAFB2, SAMM50, SAP18, SAR1A, SARNP, SART1, SART3, SBDS, SCAMP3, SCARB1, SCCPDH, SCFD1, SCN4A, SCO1, SCRN1, SDC4, SDCBP, SDHA, SEC11A, SEC13, SEC22B, SEC23A, SEC23B, SEC23IP, SEC24C, SEC31A, SEC61A1, SEC61B, SEC63, SEH1L, SEPHS1, SERBP1, SERPINA1, SERPINB1, SERPINB6, SERPINB8, SERPINE2, SERPINH1, SET, SF1, SF3A1, SF3A2, SF3A3, SF3B1, SF3B2, SF3B3, SF3B4, SF3B6, SFN, SFPQ, SFXN1, SFXN3, SGTA, SH3BGRL3, SH3GL1, SH3KBP1, SHMT2, SIK3, SIN3A, SKIC8, SKP1, SLC16A1, SLC1A5, SLC25A11, SLC25A13, SLC25A2, SLC25A21, SLC25A22, SLC25A24, SLC25A3, SLC25A4, SLC25A5, SLC25A6, SLC26A2, SLC2A1, SLC30A1, SLC30A7, SLC35B2, SLC35F6, SLC38A1, SLC38A2, SLC39A7, SLC3A2, SLC7A1, SLC7A5, SLCO6A1, SLIRP, SLK, SMARCA4, SMARCA5, SMARCB1, SMARCC1, SMARCC2, SMARCD2, SMARCE1, SMC1A, SMC2, SMC3, SMC4, SMS, SMU1, SND1, SNRNP200, SNRNP40, SNRNP70, SNRPA, SNRPA1, SNRPB2, SNRPD1, SNRPD2, SNRPD3, SNRPE, SNRPF, SNU13, SNW1, SNX1, SNX2, SNX3, SNX5, SNX8, SOAT1, SOD1, SON, SORD, SOS1, SP140L, SPAG9, SPANXB1, SPCS2, SPCS3, SPG21, SPR, SPTAN1, SPTBN1, SQSTM1, SRI, SRM, SRP14, SRP54, SRP68, SRP72, SRP9, SRPRA, SRPRB, SRRM1, SRRM2, SRRT, SRSF1, SRSF11, SRSF2, SRSF3, SRSF5, SRSF6, SRSF7, SRSF9, SSB, SSBP1, SSR1, SSR3, SSR4, SSRP1, STAT1, STAU1, STIP1, STK10, STMN1, STMN2, STOM, STOML2, STON2, STRAP, STT3A, STT3B, STUB1, STXBP3, SUB1, SUCLG1, SUCLG2, SUGT1, SUMF2, SUPT16H, SUPT5H, SURF4, SV2A, SYAP1, SYMPK, SYNCRIP, SYNE1, SYPL1, TACC1, TACO1, TAGLN2, TALDO1, TAOK2, TARDBP, TARS1, TATDN1, TBC1D13, TBC1D15, TBCA, TBCB, TBCD, TBCE, TBL1XR1, TBL2, TBL3, TCEA1, TCERG1, TCOF1, TCP1, TDRD5, TEAD1, TECR, TES, TEX10, TFAM, TFAP2D, TFB1M, TFB2M, TFCP2, TFG, TFRC, TGM2, TGOLN2, THADA, THBS1, THEM4, THG1L, THOC2, THOC3, THOC6, THOP1, THRAP3, THUMPD1, THUMPD3, TIAL1, TIGAR, TIMM44, TIMM50, TIMP3, TIPRL, TJP1, TKFC, TKT, TLN1, TM4SF1, TM9SF2, TM9SF3, TMED10, TMED2, TMED4, TMED7, TMED9, TMEM109, TMEM33, TMEM43, TMEM70, TMOD3, TMPO, TMSB10, TMX1, TMX3, TNC, TNPO1, TNPO3, TOMM20, TOMM22, TOMM34, TOMM40, TOMM70, TOP1, TOP2A, TOP2B, TOR1AIP1, TOR1AIP2, TPD52, TPD52L2, TPI1, TPM1, TPM3, TPM4, TPP2, TPR, TPT1, TRA2A, TRA2B, TRAF5, TRAM1, TRAP1, TRAPPC10, TRIM21, TRIM25, TRIM28, TRIM32, TRIM4, TRIP13, TRMT10C, TRMT112, TRMT6, TRMT61A, TRPM7, TSFM, TSLIG3A, TSLIG3B, TSN, TSNAX, TSPO, TSR1, TTC1, TTC27, TTLL12, TTLL5, TTN, TUBA1B, TUBA1C, TUBAL3, TUBB, TUBB2A, TUBB3, TUBB4B, TUBB6, TUBB8, TUBGCP2, TUBGCP3, TUFM, TWF1, TWF2, TXLNA, TXN, TXNDC17, TXNDC5, TXNL1, TYMS, U2AF1, U2AF2, U2SURP, UAP1, UBA1, UBA2, UBA3, UBA5, UBA6, UBAP2, UBAP2L, UBE2C, UBE2G1, UBE2K, UBE2L3, UBE2M, UBE2N, UBE2O, UBE2V1, UBE3A, UBE3C, UBE4B, UBQLN1, UBQLN2, UBR4, UBR5, UBTF, UBXN1, UBXN7, UCHL3, UCHL5, UCK2, UFD1, UFM1, UGDH, UGGT1, UHRF1, UMPS, UNC45A, UPF1, UQCRC1, UQCRC2, URM1, UROD, USO1, USP10, USP11, USP14, USP15, USP39, USP5, USP7, USP9X, UTP14A, UTP25, UTP4, UXS1, VAPA, VARS1, VASP, VAT1, VBP1, VCL, VCP, VDAC1, VDAC2, VDAC3, VIM, VKORC1, VPS26A, VPS29, VPS35, VPS37B, VPS4B, VRK1, VTA1, WARS1, WBP11, WBP2, WDR1, WDR12, WDR3, WDR5, WDR77, WDR82, WTAP, XPNPEP1, XPO1, XPO5, XPO6, XPO7, XPOT, XRCC5, XRCC6, XRN2, YARS1, YBX1, YBX3, YIF1B, YKT6, YTHDF2, YTHDF3, YWHAB, YWHAE, YWHAG, YWHAH, YWHAQ, YWHAZ, ZC3H11A, ZC3H14, ZC3H15, ZC3H4, ZC3HAV1, ZCCHC17, ZFR, ZG16B, ZMPSTE24, ZNF169, ZNF207, ZNF326, ZNF598, ZNF622, ZNF638, ZNRD2, ZPR1, ZW10, ZYX
